Paper: PMC9877441
Gene lists read by software from the paper's tables and supplementary files (Rummagene). Names were converted to human gene symbols, whatever the organism studied; row order is not kept.

Column: fmed-09-1087028.nxml--Unnamed_0
Caption: SexN.neopl.cellVital cells %Extracted DNA ng/μlEGFRKRASBRAFNRASPIK3CAALKERBB2DDR2MAP2K1RETALK (IHC)ROS (IHC)PDL1
Genes (11): ALK, RET, NRAS, ERBB2, PIK3CA, BRAF, KRAS, CD274, DDR2, EGFR, MAP2K1
